Paper: PMC9694805
Source: Rummagene, which extracts columns of genes from supplementary tables. Genes are given as human symbols even where the study used another organism, and not in the table's order.

Column: ijms-23-13977.nxml--Gene
Caption: as well as IGF2BP1, APOA1, and CSAG, were among the top 10 overexpressed genes (**Table 3**)  Major differentially expressed genes in Cldn6high gastric cancersCLDN6MAGEA6IGF2BP1MAGEA3MAGEA4APOA1MAGEA2MAGEA9BMAGEA12CSAG1COL2A1APOA4PRAMEMAGEA10TFFGBTTRAPOC3DSCR8LGALS7B
Genes (19): APOA1 APOA4 APOC3 CLDN6 COL2A1 CSAG1 FGB IGF2BP1 LGALS7B MAGEA10 MAGEA12 MAGEA2 MAGEA3 MAGEA4 MAGEA6 MAGEA9B PRAME TF TTR
